Paper: PMC8023138
Gene lists read by software from the paper's tables and supplementary files (Rummagene). Names were converted to human gene symbols, whatever the organism studied; row order is not kept.

Column: ACTA-91-10.nxml--Gene
Caption: pain after neural injury and inflammation may be attributed to polymorphisms in specific genes (**Table 2**)  Polymorphisms associated with modulation of pain perceptionABCC4IntergenicANAPC4ASTN2BBXILRUNGSDMCCEP120CTNNA2DCCrs62098013; G>A (G)DIS3L2DYNC1I1FAF1FOXP2GABRB2GDF5rs6120946; A>T (A)GPD2KCND3KNDC1MAML3MLLT10MLNNMT1NUMBPRC1PRKCARFFLRNF123, AMIGO3RORASDK1SLC24A3SLC39A8SNX8SORCS3SOX5SOX6SP4STAG1UTRNZSCAN20rs71647933; A>G,T (G)SCN9ACACNA2D3KCNS1CACNG2rs2284015; C>G (G)rs2284017; T>C (C)P2RX7SCN10A
Genes (44): P2RX7 DIS3L2 RORA CACNA2D3 DCC DYNC1I1 UTRN ILRUN PRC1 SP4 SOX6 MLLT10 MAML3 SOX5 SCN10A CACNG2 ANAPC4 KCNS1 SLC24A3 GABRB2 CEP120 CTNNA2 GDF5 PRKCA FAF1 SORCS3 KCND3 SCN9A MLN BBX STAG1 ASTN2 NMT1 SDK1 NUMB SLC39A8 ABCC4 GPD2 ZSCAN20 GSDMC RFFL SNX8 FOXP2 KNDC1

Column: ACTA-91-10.nxml--Disease
Genes (21): NLRP3 TRPA1 NGF ATL3 CSNK1D NLRC4 DST SLC2A1 ZFHX2 ATL1 SCN10A ATP1A2 AR DNMT1 SCN1A PRDM12 SCN11A KIF1A PRRT2 KCNK18 NLRP12
